Gene lists read by software from the paper's tables and supplementary files (Rummagene). Names were converted to human gene symbols, whatever the organism studied; row order is not kept.

Genes (7): CTNNB1, KRAS, BRAF, AXIN1, AXIN2, APC, NRAS
Column: 428_2023_Article_3495.nxml--Gene_ID-NM

Paper: PMC10033468
